Paper: PMC9979696
Gene lists read by software from the paper's tables and supplementary files (Rummagene). Names were converted to human gene symbols, whatever the organism studied; row order is not kept.

Column: mmc1.docx-2-Genes; mmc1.docx-3-Genes
Caption: Supplementary data 1
Genes (5): AIM2 CARD8 CASP1 IFI16 NLRP3
